Paper: PMC12721180
Gene lists read by software from the paper's tables and supplementary files (Rummagene). Names were converted to human gene symbols, whatever the organism studied; row order is not kept.

Column: main.nxml-Table_4-Gene
Genes (9): PFKP PKM HK1 HK2 GDI2 IGF2BP2 PFKM LDHA SLC2A1
